Paper: PMC9500393
Gene lists read by software from the paper's tables and supplementary files (Rummagene). Names were converted to human gene symbols, whatever the organism studied; row order is not kept.

Column: Table_2.xlsx-Supplemental_table_2-gene
Caption: Click here for additional data file
Genes (258): AASS, ABCA6, ABCA9, ABCB9, ABCC10, ABHD14A-ACY1, ACE2, ADAMTS4, ADGRE1, ADGRF4, ALPK1, ALPP, AMER1, ARAP1, ARAP3, ARHGEF19, ARMCX6, ART1, ASB7, ATP13A1, ATP8B1, ATR, ATRNL1, BCHE, BCR, BLOC1S1, BLTP1, BPI, BPTF, C11orf16, C21orf58, C8G, C9, CACNA1G, CALD1, CCDC102B, CDC6, CDH13, CEP97, CHL1, CIMIP2C, CNGB3, COL19A1, COPS5, CPAMD8, CROCC, CSMD3, CTAGE6, CTR9, CTRB2, CUZD1, DCAF12L1, DCHS2, DDI1, DGKG, DHX35, DLX4, DNAH1, DNAJC3, DRC1, EEF2KMT, ELK1, EPYC, ERBB2, ERBB3, ESR2, ETAA1, EXOSC2, EZHIP, F8, FAM13B, FBXO15, FETUB, FFAR3, FIP1L1, FOXD4L1, FRAS1, G3BP2, GAL3ST1, GALNT7, GGT1, GLYATL1, GPAM, GPAT2, GPR146, GPR50, GPR65, GPX7, H3-7, HLA-DQA2, HLA-DQB1, HOXB1, HR, HSF1, HSPA9, HTR6, HTT, IGBP1, IGSF1, ITSN1, KCNG1, KCNJ3, KCNT1, KCNV2, KHDC3L, KLKB1, KNTC1, KRAS, KRT77, KRTAP10-1, LENG9, LILRA3, LILRB1, LILRB2, LILRB5, LIPN, LRRC57, MAP4K5, MBD3L4, MCTP2, MED12L, MED13, MET, MLLT10, MMEL1, MMP1, MUC17, MUC5B, MYH1, MYO3B, NBPF20, NDP, NDUFA7, NID2, NIN, NLGN1, NOP9, NPAS4, NTM, NTSR1, NUDCD3, NYX, OBI1, OGFOD1, OGFR, OPN1MW2, OR10Z1, OR2A2, OR2T8, OR4K14, OR51A7, OR5L1, OR6F1, OR6M1, OR8G5, OTOA, OTOP2, OVCH1, PAK2, PANK4, PAPSS2, PCDHGA1, PCDHGA3, PCDHGA6, PCDHGA8, PCLO, PCM1, PDGFRA, PDZD8, PHLDB2, PLD3, PLEKHN1, PLSCR5, POLI, POTEB, POTEB2, PPP1R10, PPP1R21, PRB1, PRCP, PRKDC, PTPRJ, PTX4, PWP1, PXDNL, PYDC2, PYGL, R3HDM2, RAB1A, RBM14, RBM4, RIOK3, RNASE11, RNF123, RNF139, RNF19A, RNF213, ROBO2, RTTN, SCARF1, SESN2, SEZ6, SIRPB1, SKA3, SLAIN1, SLC25A6, SLC35F1, SLC7A10, SLC9C2, SLIT3, SMO, SND1, SORL1, SPATA31D1, SPATS2L, SPDYE1, SPMAP2, ST14, STARD3, STXBP2, SVEP1, SWT1, TATDN2, TENM2, TET1, THYN1, TMEFF2, TMEM184C, TPP2, TRAM1L1, TRIM13, TRIM23, TRIM58, TRPV5, TTLL8, UBXN2A, UGT1A4, UGT8, ULK4, UNC5C, USP53, VCF2, VRTN, WDR49, WDR59, WTAP, ZDHHC23, ZEB1, ZNF407, ZNF530, ZNF600, ZNF695, ZNF705D, ZNF728, ZNF729, ZNF770, ZNF880, ZNF98

Column: Table_2.xlsx-Supplemental_table_2-gene_id
Caption: Click here for additional data file
Genes (255): AASS, ABCA6, ABCA9, ABCB9, ABCC10, ABHD14A-ACY1, ACE2, ADAMTS4, ADGRE1, ADGRF4, ALPK1, ALPP, AMER1, ARAP1, ARAP3, ARHGEF19, ARMCX6, ART1, ASB7, ATP13A1, ATP8B1, ATR, ATRNL1, BCHE, BCR, BLOC1S1, BLTP1, BPI, BPTF, C11orf16, C21orf58, C8G, C9, CACNA1G, CALD1, CCDC102B, CDC6, CDH13, CEP97, CHL1, CIMIP2C, CNGB3, COL19A1, COPS5, CPAMD8, CROCC, CSMD3, CTAGE6, CTR9, CTRB2, CUZD1, DCAF12L1, DCHS2, DDI1, DGKG, DHX35, DLX4, DNAH1, DNAJC3, DRC1, EEF2KMT, ELK1, EPYC, ERBB2, ERBB3, ESR2, ETAA1, EXOSC2, EZHIP, F8, FAM13B, FBXO15, FETUB, FFAR3, FIP1L1, FOXD4L1, FRAS1, G3BP2, GAL3ST1, GALNT7, GGT1, GLYATL1, GPAM, GPAT2, GPR146, GPR50, GPR65, GPX7, HLA-DQA2, HLA-DQB1, HOXB1, HR, HSF1, HSPA9, HTR6, HTT, IGBP1, IGSF1, ITSN1, KCNG1, KCNJ3, KCNT1, KCNV2, KHDC3L, KLKB1, KNTC1, KRAS, KRT77, KRTAP10-1, LILRB1, LILRB2, LILRB5, LIPN, LRRC57, MAP4K5, MARCHF10, MBD3L4, MCTP2, MED12L, MED13, MET, MLLT10, MMEL1, MMP1, MUC17, MUC5B, MYH1, MYO3B, NDP, NDUFA7, NID2, NIN, NLGN1, NOP9, NPAS4, NTM, NTSR1, NUDCD3, NYX, OBI1, OGFOD1, OGFR, OPN1MW2, OR10Z1, OR2A2, OR2T8, OR4K14, OR51A7, OR6F1, OR6M1, OR8G5, OTOA, OTOP2, OVCH1, PAK2, PANK4, PAPSS2, PCDHGA1, PCDHGA3, PCDHGA6, PCDHGA8, PCLO, PCM1, PDGFRA, PDZD8, PHLDB2, PLD3, PLEKHN1, PLPPR2, PLSCR5, POLI, POTEB, POTEB2, PPP1R10, PPP1R21, PRB1, PRCP, PRKDC, PTPRJ, PTX4, PWP1, PXDNL, PYDC2, PYGL, R3HDM2, RAB1A, RBM14, RBM4, RIOK3, RNASE11, RNF123, RNF139, RNF19A, RNF213, ROBO2, RTTN, SCARF1, SESN2, SEZ6, SIRPB1, SKA3, SLAIN1, SLC25A6, SLC35F1, SLC7A10, SLC9C2, SLIT3, SMO, SND1, SORL1, SPATA31D1, SPATS2L, SPDYE1, SPMAP2, ST14, STARD3, STXBP2, SVEP1, SWT1, TATDN2, TENM2, TET1, THYN1, TMEFF2, TMEM184C, TPP2, TRAM1L1, TRIM13, TRIM23, TRIM58, TRPV5, TTLL8, UBXN2A, UGT1A4, UGT8, ULK4, UNC5C, USP53, VCF2, VRTN, WDR49, WDR59, WTAP, ZDHHC23, ZEB1, ZNF407, ZNF530, ZNF600, ZNF695, ZNF705D, ZNF728, ZNF729, ZNF770, ZNF880, ZNF98
